Source: Rummagene, which extracts columns of genes from supplementary tables. Genes are given as human symbols even where the study used another organism, and not in the table's order.

Genes (143): ABCC1, ABHD6, ACACA, ADAP1, ADGRE5, AGPAT5, ANK3, ANKRD27, APBB2, APP, ARF3, ARHGEF7, ARL13B, ARSL, ASCC3, ATP5F1B, ATP6V0A1, AZIN1, BARD1, BCL2L13, BZW2, CABIN1, CAMSAP1, CCNI, CDIN1, CDK12, CDK13, CLK3, COX5A, CSNK1G1, DDAH1, DENND4C, DLG5, DNAJC1, DUSP16, EFR3A, EFTUD2, ELF2, ETFA, EXOC4, EXOC7, EXOSC10, FAM193A, FAM53B, FANCA, FCSK, FNTA, FOXRED1, GARRE1, GART, GCN1, GDI2, GIGYF2, HBS1L, HECTD1, HSPG2, HUWE1, IFFO2, INO80, INTU, IQGAP1, KANK2, KATNAL1, KDM1B, KDM4B, KHDRBS1, LDLR, LONP2, MAD1L1, MAN2A1, METTL8, MKLN1, MLLT10, MPZL1, NUP54, PANK2, PCNX1, PDIA3, PGAP3, PHF14, PHRF1, PIK3CB, PPP4R1, PRKAR1B, PRR14L, PRRG1, PRUNE1, PTK2, PUS7, RANBP2, RARS1, RAVER2, RBM34, RBM39, RBM5, RBM6, RHPN2, RICTOR, RNF10, RNF168, RNF41, RNF43, RPAP2, RPL5, RRP12, RTKN, RUVBL2, SAFB, SEC61A1, SH2D3A, SHANK2, SMARCC1, SNTB2, SPTAN1, SSH2, ST3GAL3, TACC1, TALDO1, TASP1, TBC1D14, TCF25, TGFBR2, TNPO1, TYW1, UBAP2, UBE3C, UBR2, UPF2, URB1, USP8, UTP25, UVRAG, VPS36, WDR5, WDR62, WDR83, YEATS2, ZC3H18, ZFAND3, ZFYVE26, ZNF544, ZNF77, ZNF81
Column: aging-15-204623-s002.xlsx-D-NC1_D-NC2--D1_D2_different_ci-Unnamed_1
Caption: and 7587 circular RNAs were found in the control group and DDX5 overexpressed cells (**Supplementary Table 1**)

Paper: PMC10120908
